Paper: PMC3964363
Gene lists read by software from the paper's tables and supplementary files (Rummagene). Names were converted to human gene symbols, whatever the organism studied; row order is not kept.

Column: v1.xml-Table_1-Gene_name
Genes (66): ACTA2, ACTB, ACTG1, ACTN1, ACTN4, ANXA2, ANXA5, APP, ARRB1, ARRB2, CALD1, CDC42, CFL1, CKAP4, COPS6, DNASE1, EEF2, EGFR, EIF2AK3, EIF5A, ENO1, EXOSC10, FLNA, FN1, FSCN1, GANAB, GAPDH, GRB2, GSTP1, H2AX, HNRNPA1, HNRNPA2B1, HSP90AB1, HSP90B1, HSPA5, HSPA8, HSPB1, LGALS1, MCC, MYC, MYL6, MYOZ1, P4HB, PCNA, PDIA6, PGAM1, PKM, PRKCSH, TAB2, TAGLN, TGM2, THBS1, TKT, TP53, TRAF6, TSC1, TSG101, TUBB, UBC, UNG, VDAC1, VHL, VIM, XRN1, XRN2, YWHAE
